Paper: PMC4075028
Source: Rummagene, which extracts columns of genes from supplementary tables. Genes are given as human symbols even where the study used another organism, and not in the table's order.

Column: v1.xml-Table_1-Gene
Genes (11): OPA1 POLG SUCLA2 SUCLG1 FBXL4 POLG2 MGME1 MPV17 RRM2B TK2 DGUOK
